Paper: PMC7002574
Source: Rummagene, which extracts columns of genes from supplementary tables. Genes are given as human symbols even where the study used another organism, and not in the table's order.

Column: 41467_2020_14367_MOESM18_ESM.txt--Gene
Caption: that could be tested using RNA-Seq data (Fig. 3; Supplementary Fig. 10; Supplementary Data 11–**16**)  Supplementary Data 16
Genes (83): HNF1A CTNNB1 MYH10 ID2 SRSF9 PTPRK NCKAP1 RBMX CITED2 PLAUR HOXB5 CALM1 TOB1 ESRRG PCF11 H3-4 NCKAP1L PYGL CNBP TCF4 HNRNPU COL1A2 ASCL1 CBX3 GAP43 TLE4 HNRNPA3 HSPA5 SPTBN1 HES1 HNRNPR CDH2 PCDH9 SOD1 SOX2 SF3B1 DUSP22 PSMC5 ATP1B1 LAMB1 MEF2C EIF4A2 TP53 SOX4 PLCG1 BAZ1A ACTB TERT HNRNPA2B1 TRIB1 SRSF2 VEGFC PTBP1 RELN MYC KLF4 FST NTRK2 MIB1 ZFP36L2 BHLHE40 TNFRSF11B JAG1 HNRNPK CNOT2 SUFU VAMP2 H2AC6 ANP32A SRSF4 DUSP6 PTPRC ZNF521 HDAC1 HOXA10 COL3A1 RAB5B TGFBR2 DDX3X SRSF1 DTL SRSF6 NR2F1

Column: 41467_2020_14367_MOESM7_ESM.txt--Unnamed_0
Caption: as the genes found by at least four of the seven methods (Supplementary Data 2–**5**)  Supplementary Data 5
Genes (47): BHLHE40 PTBP1 MYC CDH2 HNRNPK KLF4 TP53 HNRNPH3 HNRNPU HTT HOXB5 ZFP36L2 PLCG1 HNF1B CITED2 SRSF6 HNRNPR SRSF9 PTPRM ESRRG MEF2C TNFRSF11B CNBP SOX2 MYH10 TCF4 SPTBN1 SOD1 TLE4 CTNNB1 TERT SRSF4 SF3B1 PSMC5 RBMX NR2F1 ID2 NFE2 ZNF521 PTPRK NCK1 SRSF2 HES1 DTL CNOT2 SRSF1 TOB1

Column: 41467_2020_14367_MOESM12_ESM.txt--Gene; 41467_2020_14367_MOESM26_ESM.txt--Gene
Caption: (CGC) database a significant enrichment over the 3.2 genes expected (p = 5.3 × **10**)  Supplementary Data 10
Genes (93): NCKAP1L TOB1 CBX3 PLAUR NCKAP1 SOD1 PCF11 KLF4 VEGFC TGFBR2 SRSF6 SRSF2 TRIB1 SRSF9 HNRNPR BHLHE40 ZNF521 HOXB5 TCF4 MYC HDAC1 RBMX DTL HES1 CNBP CALM1 ACTB SUFU LAMB1 FST ID2 MEF2C H2BC17 HNF1B PTPRK ESRRG HSPA5 MYH10 PYGL SRSF1 HNRNPAB JAG1 DUSP6 DUSP22 EIF4A2 CTNNB1 MIB1 PTPRM PTBP1 ACTA2 HNRNPA3 TP53 SPTBN1 COL1A2 CITED2 TNFRSF11B DDX3X HNRNPA2B1 CDH2 NR2F1 COL3A1 TERT ZFP36L2 SRSF4 TLE4 ANP32A HNRNPK PLCG1 CALM2 H2AC6 PSMC5 ATP1B1 CNOT2 NTRK2 ZNF595 ASCL1 H3-4 HNRNPH3 RELN HNF1A RAB5B VAMP2 SOX2 PPA1 NFE2 SOX4 PCDH9 HNRNPU HOXA10 SF3B1 GAP43 BAZ1A PTPRC

Column: 41467_2020_14367_MOESM5_ESM.txt--Unnamed_0
Caption: The 9**3**  Supplementary Data 3
Genes (68): MEF2C PLCG1 HTT BHLHE40 ZFP36L2 NCK1 TP53 H2BC17 DDX3X H3-4 CBX3 PTPRK ZNF521 RELN SRSF6 SPTBN1 RBMX HNRNPK TGFBR2 ZNF595 PSMC5 TNFRSF11B PCF11 TCF4 ID2 CNBP NFE2 HNF1A MIB1 SF3B1 MYH10 SRSF1 CNOT2 PTPRC SRSF4 CTNNB1 SRSF9 VEGFC HES1 DTL TERT TRIB1 KLF4 MYC CITED2 HNF1B HNRNPR HNRNPH3 FST DUSP22 TLE4 NTRK2 SOX4 ESRRG SRSF2 SOD1 SOX2 NR2F1 SUFU PTBP1 PCDH9 CDH2 PTPRM PYGL HOXB5 TOB1 DUSP6 HNRNPU

Column: 41467_2020_14367_MOESM20_ESM.txt--Gene; 41467_2020_14367_MOESM25_ESM.txt--Gene; 41467_2020_14367_MOESM11_ESM.txt--Gene
Caption: exhibited significant or near-significant in cis expression correlations (FDR < 0.3) (Supplementary Data 17, **18**)  Supplementary Data 18
Genes (87): SMARCA4 PTCH1 AKT1 RPL5 MAP3K1 NRAS HDAC2 NFE2L2 MAP2K7 ARID1A ATM RPL22 DAXX SPOP EGFR RAC1 CDH1 USP9X EPHA2 APC BRCA2 ALB STK11 BCL9 PIK3CA CASP8 RASA1 NOTCH1 STAG2 NF1 FBXW7 SOX9 NOTCH2 PTEN TP53 HRAS CREBBP MEN1 TCF7L2 KEAP1 ARID2 KMT2C RB1 ACVR1B ACVR2A BRAF FOXA1 RRAS2 KANSL1 KMT2D YWHAE KRAS TAF1 ARID1B TGFBR2 KDM5C HLA-A EPHA6 CTNNB1 B2M DDX3X KDM6A KAT8 CDKN1A MAP2K4 GATA3 CDK12 BTG2 SF3B1 VHL CDKN2A RNF43 PRKAR1A AXIN1 SMARCB1 PBRM1 SMAD4 BAX CDKN1B CBFB PIK3R1 BRD7 RPS6KA3 RHOA AJUBA TBL1XR1 ARHGAP35

Column: 41467_2020_14367_MOESM29_ESM.xlsx-Figure_2A-Gene
Genes (245): GNAS MSANTD3 WTAP OR2G6 MAP2K7 EML1 ACVR1B HECA MBD6 SPRED2 EEF1A1 REM1 BTG2 NFE2L2 IDH1 PIK3R1 MR1 RPL11 TEX12 CDKN2A ACTB JAKMIP3 SYT7 SSRP1 NT5C1A HRAS OR11H12 EIF4A2 KRAS SMARCB1 OR7A10 ACTA2 LZTR1 PDYN ARID1B TAF1 BAX FOXO1 CREBBP CDK8 RBM8A EPHA2 EPHA6 SAMHD1 TET2 AKT1 H2BC18 USP9X IDH2 MRPS15 NF1 TP53 PROKR2 GPS2 CTNNAL1 CLIC4 SPOP H3-3B KANSL1 RFESD NKAPD1 TBL1XR1 NOP58 GATA3 PSKH1 U2AF1 KLHL12 ARHGAP35 HDAC2 ARID1A DRC5 SRP14 CTDNEP1 SETDB1 TGFBR2 NIM1K DYRK1A CDKN1B SREK1IP1 CTCF CDKN1A FGFR1 AGO1 CTNNB1 KCMF1 MRPL53 BRPF1 SOX9 IL10RB CCAR1 MAP2K4 DLG1 PRKAR1A EZH2 HNRNPK ATP1A2 PIK3CA DLX6 ATM RPS6KA3 MAP3K21 PTCH1 DENR SPINK13 DNMT3A RUFY3 DDX3X KMT2C MAP3K13 DAXX CBFB APC SF3B1 SMARCA1 TMEM134 GALNT6 RPL5 CDH1 EEF1A2 FAU CDK12 PRKCG ACVR2A SMAD4 TBX3 CT45A5 NF2 LDB1 STAG2 CDC27 KCNJ16 FAM76B DDR2 STN1 C6orf89 PAF1 SYT10 AXIN1 RPL22 BRAF RB1 SPATA20 OR5W2 TOMM6 ZNF831 EGFR SMARCA4 EIF5 H2AC13 TSC1 ASXL2 H4C12 ZFP36L2 FOXA1 ZBTB7A B2M ZC3H13 DMBX1 CASP8 PDS5B SMAD3 EPHX1 BAP1 MED23 PI15 BCL9 UBE2R2 RASA1 MEN1 ESRP1 NRAS STK11 YWHAE KDM6A BRD7 H3C13 ALB RPS27A MED31 RAB11B MT1A VAMP8 RRAS2 YWHAZ WIPF2 BRCA2 ZNF595 CBX3 KMT2D PBRM1 MAGEA6 NT5C3A STK26 TFF1 SLC30A1 FEZ1 CHD4 CA14 ADD3 PTGS1 SETD2 PPP2R1A CUL5 ATP4B CAMK1 NPPA IRF2 ELF3 NOTCH1 FBXW7 DDX6 OR5F1 IMPACT RHOA RBM10 H3C3 PHF6 ATRX KEAP1 SRSF7 ARID2 TMCO2 AFDN SLC25A34 KDM5C RND3 RASD2 RNF43 MAP3K1 DAO VHL AKR1C3 DDX42 CIC PTEN PPP1R2 HLA-A TOR4A MEIS2 NOTCH2 CHRNB2 RAC1 PTPN11 AMD1 EFTUD2

Column: 41467_2020_14367_MOESM29_ESM.xlsx-Figure_2B-Gene
Genes (238): GSE1 ENOX2 TMEM151B KCNN2 CXXC4 MEP1B HOXA1 TMX2 PYGL SPTBN2 KNL1 NR2F1 PUM2 SRSF2 CROCC TBC1D15 HIF1A ASZ1 MAEL HAPLN2 PTPRK KDM6A TRA2A GANAB BAZ2B EIF1 TBC1D12 MYT1 UBR1 TPTE BCL11A CNTN3 ARPC2 PDZRN4 RAP2C NDE1 SP8 ZMYND8 CHODL KDM2A PTCHD3 CDH2 H1-2 RNASE12 FBXO46 TTR IER3 PSMA2 L3MBTL2 DGUOK TOMM7 ZC3H7A GAPDHS ZFP91 PMP2 LEPROTL1 MS4A4E MTG2 TP53TG5 DYNLL1 SIRPG NUCKS1 CELA3A NELFE SPAG5 CALM2 MARCKS PCF11 H2AC8 JAG1 CNBP NUDT2 PDYN SLC38A4 SLTM TLE4 USP9X UBE2D1 EFNA1 CNOT2 HNRNPA3 HOXB5 RFC4 H2AC6 PLEKHG4B SYVN1 HES1 SOX4 CCDC43 WDR74 JUN MTA2 AP1G1 RELN SERTAD1 CCDC87 PHOX2B RBMS1 MCRS1 CTSE C1orf159 DUSP7 HDAC1 STAB1 OR6T1 SF3B1 ASB17 BPIFB1 CITED2 MAGEA10 HOXA13 DYNAP ALX3 OS9 MSANTD2 PCIF1 CCDC25 BCKDHA SLC10A5 RPLP1 SERBP1 ACCSL PSMC3IP APOBEC2 BCORL1 HNRNPA2B1 ARRDC3 ZNF595 KCNE2 SLC12A5 TMEM202 CHMP4B HNRNPU GPRC6A PRDX2 RPL38 FBXL22 GRIK3 DDX3X NEUROD1 KRT222 NPAS4 EIF5A2 CACNA1E SRSF9 SUFU PSMC5 PRPF39 ZNF521 SLC26A7 TRPM6 LRRC4C DTL CALM1 STXBP2 SLC35G3 ZBTB12 NEUROD6 INTS7 CTSS DECR2 ID2 FCER1G MTNR1A RBM42 ZNF449 SLC71A1 TERT ASB4 HEXIM1 HOXA5 H2AC17 PDSS1 BHLHE22 TMED9 DKK4 YPEL1 RPIA PTBP1 PTPRC IMMP1L ZBTB18 CPEB2 TRPM4 ARID1A GOT1L1 XPA ELAVL4 ALB ZNF627 FOXL1 ANP32A PNPLA4 HOXA2 ASCL1 EIF4A2 DUSP22 TOB1 ATP6V1G2 PIP5K1B CFAP20 ALOXE3 POLR2A ZXDB ODAD3 ZNF654 THEM6 MYC IQGAP1 FRMPD3 DBX1 TP53 ZFHX4 IGIP RELL1 TFAP2D SH3GL3 EN1 C22orf15 DRG1 ARHGAP1 CPM HNRNPR CASKIN2 H2BC17 EMC3 ZCCHC10 GDF5 PPM1E ZNF503 SRSF7 CETN1 AMD1 ESRRG DESI2 SBK1 POLR3E H3-4

Column: 41467_2020_14367_MOESM15_ESM.txt--Gene
Caption: Supplementary Data 13
Genes (8): HES1 ATP1B1 DUSP22 CNOT2 ESRRG TCF4 ID2 MEF2C

Column: 41467_2020_14367_MOESM14_ESM.txt--Gene
Caption: Supplementary Data 12
Genes (87): RELN MEF2C LAMB1 TGFBR2 HOXA10 HNRNPH3 SOD1 FST DUSP22 COL1A2 CDH2 SPTBN1 PSMC5 ZFP36L2 SRSF9 PCDH9 CITED2 CALM2 RAB5B NR2F1 TP53 ANP32A PPA1 HDAC1 HNRNPR H2AC6 EIF4A2 SRSF4 ACTB CALM1 SRSF6 CNBP NCKAP1L DUSP6 TOB1 PLCG1 HSPA5 MIB1 SF3B1 PTPRK ATP1B1 ACTA2 HES1 PTBP1 TCF4 HNRNPK CTNNB1 NFE2 JAG1 GAP43 SOX4 HNRNPU VEGFC MYC HNRNPAB TERT ID2 DDX3X PLAUR RBMX SOX2 ESRRG TNFRSF11B PTPRM DTL HOXB5 SRSF2 PCF11 SUFU H3-4 COL3A1 ASCL1 BAZ1A NTRK2 VAMP2 HNRNPA3 ZNF521 KLF4 HNF1A HNRNPA2B1 TRIB1 TLE4 CBX3 PTPRC CNOT2 NCKAP1 PYGL

Column: 41467_2020_14367_MOESM6_ESM.txt--Unnamed_0
Caption: Supplementary Data 4
Genes (62): CDKN1A TSC1 TNIK NTRK2 RHO NFE2L2 SRSF3 TP53 DUSP6 DLX1 DDX3X KMT2C EPHA1 ID2 KLF4 SRSF9 SF3B1 DUSP22 KMT2D PTEN NF1 HR EGFR CDH2 HES1 RND3 ZNF595 CTNNB1 MEN1 RPL5 B2M TERT CITED2 BCL9 FST TGFBR2 CDH1 FBXW7 PBRM1 CDKN1B HTT IL2 PIK3R1 VHL CBFB PTCH1 TCF7L2 CBX3 SOX9 SPOP MIB1 PLCG1 TOB1 MYC ZFP36L2 USP9X HNRNPR RPL22 RNF43 NOTCH1 DTL RB1

Column: 41467_2020_14367_MOESM13_ESM.txt--Gene
Caption: that could be tested using RNA-Seq data (Fig. 3; Supplementary Fig. 10; Supplementary Data **11**)  Supplementary Data 11
Genes (12): TERT ID2 H2AC6 DUSP22 HNRNPK ATP1B1 MEF2C ESRRG TLE4 ZNF521 HNRNPU TCF4

Column: 41467_2020_14367_MOESM4_ESM.txt--AC
Caption: a consensus of multiple methods, following the “wisdom of crowds” ensemble approach of machine learning**2**  Supplementary Data 2
Genes (85): MAP3K1 FBXW7 TP53 USP9X NF1 STAG2 TGFBR2 NOTCH2 HRAS KDM5C HLA-A B2M DDX3X SPOP MEN1 KRAS NFE2L2 KMT2C RRAS2 STK11 SMARCA4 NOTCH1 NRAS DAXX AKT1 YWHAE ASAH1 TBL1XR1 CBFB SF3B1 BTG2 EPHA2 KANSL1 ALB KMT2D RAC1 BRD7 CDKN2A CREBBP HDAC2 PRKAR1A RPL5 APC ARHGAP35 PTCH1 KAT8 BRCA2 CTNNB1 TAF1 PTEN ARID1A FOXA1 BRAF CDH1 PBRM1 RHOA SMAD4 EGFR SOX9 EPHA6 TCF7L2 CDKN1A AJUBA AXIN1 SMARCB1 RASA1 PIK3R1 MAP2K4 GATA3 PIK3CA ARID2 ARID1B MAP2K7 KDM6A BAX RPS6KA3 KEAP1 CASP8 RPL22 RB1 BCL9 ATM CDK12 RNF43 CDKN1B

Column: 41467_2020_14367_MOESM19_ESM.txt--Gene
Caption: genes exhibited significant or near-significant in cis expression correlations (FDR < 0.3) (Supplementary Data **17**)  Supplementary Data 17
Genes (64): TP53 CREBBP ARID1B GATA3 RASA1 PBRM1 NF1 NOTCH2 ATM SMARCA4 KEAP1 AKT1 PIK3R1 PIK3CA ARID2 SMAD4 KDM6A SF3B1 CDKN1A NRAS FBXW7 ACVR2A AJUBA CTNNB1 MAP3K1 TGFBR2 TAF1 NOTCH1 FOXA1 BRD7 EGFR CDK12 KDM5C RB1 AXIN1 EPHA2 BRAF ARID1A USP9X ALB TCF7L2 ACVR1B RNF43 APC CBFB BRCA2 STK11 KRAS PTEN KMT2C SOX9 NFE2L2 CDKN2A BCL9 RPS6KA3 ARHGAP35 CASP8 TBL1XR1 KANSL1 STAG2 EPHA6 VHL CDH1 KMT2D

Column: 41467_2020_14367_MOESM16_ESM.txt--Gene
Caption: Supplementary Data 14
Genes (78): ASCL1 ACTB MYC VAMP2 SRSF9 BHLHE40 ANP32A DTL SF3B1 SOX4 TLE4 HNRNPR RAB5B PTPRK CALM2 TNFRSF11B NR2F1 HOXB5 LAMB1 GAP43 HES1 RBMX ESRRG PYGL NTRK2 TCF4 PTBP1 CBX3 CNOT2 SPTBN1 DUSP6 SOD1 NFE2 NCKAP1 RELN SRSF4 SUFU EIF4A2 TP53 CALM1 TOB1 DUSP22 HNRNPH3 KLF4 HNRNPAB COL1A2 NCKAP1L HNF1A PLAUR ZNF521 HNRNPK PCF11 BAZ1A ATP1B1 TERT SRSF2 CTNNB1 PSMC5 HDAC1 MEF2C PLCG1 TRIB1 PCDH9 ID2 TGFBR2 HNRNPU H2AC6 PTPRM ZFP36L2 HNRNPA2B1 CITED2 JAG1 CNBP CDH2 ACTA2 HOXA10 PTPRC PPA1

Column: 41467_2020_14367_MOESM27_ESM.txt--B2M
Caption: Supplementary Data 25
Genes (32): CUL5 TAP1 ALKBH2 ACP5 CLEC10A IL7R ELANE RPL10 CD38 CASC3 ATM H1-0 LIG4 RPS10 FANCA CD1E APEX1 FAM124B NCF2 KLRB1 MRPL1 POLN CCNB2 ACIN1 BARD1 ABL1 TRAT1 ANAPC2 MAP4K1 POMP CCL1 EXO1

Column: 41467_2020_14367_MOESM27_ESM.txt--CALR
Caption: Supplementary Data 25
Genes (39): FANCB DHX34 CD1B GASK1B PSMA1 MAP4K1 CCND1 NHEJ1 APEX2 HSPA6 IL12RB2 ALKBH3 BPI IL33R FOXP3 RPL10A ERAP2 KLRB1 MRPL10 BLM MCM2 CCNF CD1D CD40LG KLRD1 IDO1 ERCC1 ATR ANAPC4 AGGF1 CDH12 ANAPC2 RASGRP2 MLH1 RPS11 H1-7 BAX ACP5 POLQ

Column: 41467_2020_14367_MOESM27_ESM.txt--CANX
Caption: Supplementary Data 25
Genes (40): MCM3 MROH7 CD33 BPI ADGRE2 GASK1B KLRD1 MLH3 ERAP1 ANAPC4 EIF4A3 ATRIP CCL5 BCCIP PSMA2 IRF8 CCNE1 FANCC APEX1 FEN1 CD1E REV1 H1-8 CDC16 CCL4 MAP4K2 KLRB1 ALYREF CCL7 MMP12 RPL11 RRP9 RPS12 ERCC2 CCL8 POLL MRPL11 BRCA1 CD70 CD40LG

Column: 41467_2020_14367_MOESM27_ESM.txt--ERAP1
Caption: Supplementary Data 25
Genes (41): CHEK1 TREM2 BPI ERCC4 NCF2 TRIB2 POLM CD1C MCM4 CDKN2B TAP2 BIRC5 ETF1 REV3L FANCD2 CDC34 IGSF6 H1-10 RPS13 SSX1 PARP1 MSH2 RASA3 CD40LG IRF8 NTRK1 AQR BRCA2 CD1B ADGRE1 CDC20 ATM RPL12 MRPL12 ADGRE3 TGM5 CCL5 PSMA3 APEX2 SH2D1A HESX1

Column: 41467_2020_14367_MOESM27_ESM.txt--HLA-A
Caption: Supplementary Data 25
Genes (44): FOSB TBX21 RASGRP3 NOX3 RBL1 PSMA4 HESX1 CHEK2 CCNB1 H2AB1 MRPL13 MSH3 SHPRH ERCC5 CCL8 ARGLU1 ATR CD1C BPI CD2 FCGR3B GPR19 ADGRE2 PSMB10 GSPT1 RPS14 MCM5 RPL13 CDK4 PRKDC CDK1 ANKRD55 IGSF6 CD33 ATM POLB FANCI CD4 CD72 SH2D1A BRIP1 KIRREL1 KLRD1 CCNG2

Column: 41467_2020_14367_MOESM27_ESM.txt--HLA-B
Caption: Supplementary Data 25
Genes (42): AMPD1 CD33 MRPL14 CCNG1 ERCC6 FANCL CDK6 EME1 PSMA5 CCL8 ADGRE3 MMP12 LAG3 NME8 TNFRSF10C MDC1 PCNA CCL5 MSH6 RPL13A XRCC4 GSPT2 RASGRP2 SH2D1A NOX3 RCAN3 CD72 RBL2 CD209 C5AR1 BAG2 TDG HDC ARRB1 P2RX5 HLA-C MRE11 ATR GPR18 RPS15 H2AB2 BCCIP

Column: 41467_2020_14367_MOESM27_ESM.txt--HLA-C
Caption: Supplementary Data 25
Genes (41): RCAN3 P2RX5 PRG2 CCNH POLE RNMT CD244 ZNF222 TREM2 BCL2 HDC CHI3L1 MAGOH HLA-B XRCC5 SH2D1A ALOX15 TDP1 RPL14 ATRIP GPR18 CD6 TNFRSF17 VNN1 RPS15A TP53 BCAS1 PSMA6 RPA3 MRPL15 RASSF4 PMS1 GEN1 TCF7 CDC34 H2AB3 CDKN1B MMP25 CD1A FANCM RAD51

Column: 41467_2020_14367_MOESM27_ESM.txt--HLA-F
Caption: Supplementary Data 25
Genes (40): GPR19 MRPL16 MRE11 BARD1 UBE2T IGSF6 CDKN3 XRCC6 CCNT1 CHI3L1 BIRC3 CCR2 KLRC3 SH2D1A CDK2 CD7 TREM2 H2AJ TMEM156 UNG RPL15 PMS2 NBAS TCF7 CD244 PGLYRP1 SUMO1 POLE3 TOPBP1 PSMA7 SP140 PRG2 RPS16 STXBP6 LAG3 BCAS2 CD37 BRCA2 CALR CD247

Column: 41467_2020_14367_MOESM27_ESM.txt--HLA-G
Caption: Supplementary Data 25
Genes (36): PTPA PSMA8 CCR5 BLM PDIA3 RPL17 XPA CDKN1A BUB3 CD7 CCNT2 FCGR2B MUS81 HHEX TCF7 UBA1 RPS17 CUL1 REN TREX1 CCNB1 CCR3 DACH1 C5AR1 CD244 CD2 H2AZ2 CHI3L1 SLC15A3 BCL11B CD33 CYP27A1 P2RX1 IL12B EPHA1 MRPL17

Column: 41467_2020_14367_MOESM27_ESM.txt--HLA-K
Caption: Supplementary Data 25
Genes (36): IL26 FZD2 CCNB2 BUD13 CDKN1B CD37 MRPL18 IL21 SLCO5A1 PSMB1 BCL11B CD7 TAPBP CD4 TREM1 ALOX15 S1PR5 SCN9A CUL2 XPC RBM8A MANEA SLC15A3 STXBP6 BRCA1 CD2 CCR7 H2AX UGT1A8 MS4A2 CDK5R1 MARCO RPL18 RPS18 CD6 NBN

Column: 41467_2020_14367_MOESM27_ESM.txt--HSPA5
Caption: Supplementary Data 25
Genes (33): CCNC P2RX1 CCDC102B BUD31 PALB2 NKG7 CD7 CD2 MS4A3 PSMB10 MS4A1 H2AC8 MRPL19 MACF1 CUL3 MACROH2A1 RPS19 PKD2L2 CHI3L1 SMG1 CD209 CD5 RPL18A NPIPB15 CDKN2A BRCA2 CD4 S100A12 PTGDR CDK5RAP1 SIGLEC1 PDCD1LG2 B2M

Column: 41467_2020_14367_MOESM27_ESM.txt--PDIA3
Caption: Supplementary Data 25
Genes (32): TNFSF14 P2RY13 CD6 BHLHE41 PSMB9 SMPD3 MACROH2A2 NCBP3 TNFRSF17 REPS2 CHI3L2 PSMB11 FCER1A UBASH3A RPL19 CD2 CCND1 CDKN2B PTGDR FZD2 KYNU CDK7 BRIP1 RAD50 SMG5 RPS2 ALOX15 MRPL2 SKP2 CCL1 IL1A COLQ

Column: 41467_2020_14367_MOESM27_ESM.txt--SAR1B
Caption: Supplementary Data 25
Genes (32): TNFSF14 NAALADL1 CD2 LILRB2 CCR7 CD7 SAMSN1 SLC15A3 RPL21 TRIR ADAMTS3 IL1B GASK1B CD79B HRH1 CD247 MRPL20 CCND2 PSMB8 CDKN3 P2RX5 H2AZ1 DPEP2 TMEM156 CHEK1 RPS20 PSMB2 GZMK RAD51 IL12RB2 UBASH3A SMG6

Column: 41467_2020_14367_MOESM27_ESM.txt--SEC13
Caption: Supplementary Data 25
Genes (34): NLRP3 SDE2 TSHR H2BW2 QPCT LHCGR CKS1B SKA1 RPL22 DHX58 SMG7 MAP9 CHEK2 KCNA3 MRPL21 MS4A3 KLRF1 TREML2 CD2 PML PTGDR CCL23 CCR7 TREM2 PSMB3 P2RY14 MS4A2 CHEK1 CCNE1 CCR6 RPS21 GIPR RAD52 VPREB3

Column: 41467_2020_14367_MOESM27_ESM.txt--SEC23A
Caption: Supplementary Data 25
Genes (32): RPS23 CCR6 LAIR2 TNFRSF4 CD79A REPS2 C1QBP PLA2G7 RBBP8 PSMB4 MAP9 SMG8 RPL23 CCNF SCN9A NAALADL1 CKS2 FZD2 CHEK2 CLEC7A RENBP HLA-A H2BC12L MRPL22 CPA3 MSC PTPRCAP CUL5 S100A12 MS4A1 SIGLEC1 MS4A3

Column: 41467_2020_14367_MOESM27_ESM.txt--SEC24B
Caption: Supplementary Data 25
Genes (30): C9orf78 EME1 ACHE PPBP FCER1A P2RY13 CCL20 RPS24 H2BW1 BMP2K CLIC2 DDX11 LEF1 LILRB2 CANX KLRF1 CUL1 CCNH SIK1 GAL3ST4 RPL23A RSAD2 MS4A3 MAP9 PSMB5 SMG9 MRPL23 TXK PTPRCAP PBXIP1

Column: 41467_2020_14367_MOESM27_ESM.txt--SEC24C
Caption: Supplementary Data 25
Genes (30): ZBP1 KLRF1 TPSAB1 CPA3 H3-3A IDO1 RPS25 MRPL24 CUL2 CCL22 CD79B CCNT1 CACTIN PSMB6 SLX1A LEF1 RPL24 PTPRCAP UBASH3A DIRAS3 UPF1 NFE2 CCDC102B DPEP2 IL18RAP RSAD2 NPL DPP4 SEC31B ERCC1

Column: 41467_2020_14367_MOESM27_ESM.txt--SEC24D
Caption: Supplementary Data 25
Genes (29): SLC12A8 CLEC7A HK3 ERCC2 CCAR1 UPF2 CUL3 DNM2 H3-3B TOP3A WNT7A SIK1 CTLA4 PSMB7 RPL26 PLEKHF1 P2RY14 VPREB3 RPS26 CCNT2 MRPL27 MZB1 KYNU IFI44L HTR2B TEC P2RY2 UBASH3A LTC4S

Column: 41467_2020_14367_MOESM27_ESM.txt--SEC31A
Caption: Supplementary Data 25
Genes (32): GTF2H1 CCDC12 UBASH3A P2RY14 MGAM IL18RAP H3-5 CD68 ZNF165 MNDA ERCC4 NTRK1 GADD45A TRAT1 NKG7 RPL26L1 MRPL28 PSMB8 KIR2DS4 MBL2 TP53BP1 EGR2 CDC16 STAP1 ICOS RPS27 PTPRCAP DHX58 COL8A2 CD79A UPF3A CYP27B1

Column: 41467_2020_14367_MOESM27_ESM.txt--TAP1
Caption: Supplementary Data 25
Genes (30): RPL27 MRPL3 NCOR2 IL18RAP XRCC2 TMEM255A ERCC5 YJU2B CRISP3 NOD2 PSMB9 CAMP VNN1 IL12RB2 PLA2G7 HNMT H1-1 P2RY14 ABCB9 TPSAB1 HUS1 GTSE1 PTPRCAP MS4A6A CXCR6 BACH2 UBASH3A RPS27A UPF3B CD28

Column: 41467_2020_14367_MOESM27_ESM.txt--TAP2
Caption: Supplementary Data 25
Genes (33): CEACAM3 SIK1 LIME1 FZD3 HERC5 XRCC3 SIT1 EAF2 HIC1 CRYBB1 GPATCH11 MGAM KNTC1 PRR5L CEACAM8 FCN1 STAP1 RPS27L HK3 PYM1 PSMC1 CD80 PTPRCAP RPL27A H1-5 MRPL30 ERCC6 PLA2G7 RADX IL17A TRPM4 CCL20 CDC20

Column: 41467_2020_14367_MOESM27_ESM.txt--Unnamed_22
Caption: Supplementary Data 25
Genes (30): CST7 TMEM255A RNASE2 H1-2 UGT2B17 GPR183 YJU2 RPS28 PSMC2 EXO1 CAMP SIK1 MYB RYR1 KPNA2 QPCT SLAMF8 IL7 CDK2 APOL6 MAD2L1 RPL28 DSC1 FES FLVCR2 IFNG NCOR2 TRAT1 MRPL32 PTGER2

Column: 41467_2020_14367_MOESM27_ESM.txt--Unnamed_23
Caption: Supplementary Data 25
Genes (28): PSMC3 CD86 SLC12A8 RPS29 MNAT1 RALGPS2 CDC25A GGT5 PMCH MAD2L2 PRR5L FCRL2 DUSP2 P2RY13 FANCA P2RY10 MRPL33 RNASE6 CCL22 RPL29 GRAP2 H1-3 CD2BP2 LIME1 BACH2 CDK4 APOL3 AQP9

Column: 41467_2020_14367_MOESM27_ESM.txt--Unnamed_24
Caption: Supplementary Data 25
Genes (29): KCNG2 CDK5R1 DSC1 GRAP2 H1-4 EAF2 SIRPG IL18R1 CXCR2 PSMC3IP NBN MRPL34 SLC15A3 S1PR5 FANCB ORC1 SERTAD1 VNN2 ATP8B4 TRAT1 RPS3 DCSTAMP PDCD1LG2 CLIC2 IFI44L OSM RPL3 CDC40 P2RY13

Column: 41467_2020_14367_MOESM27_ESM.txt--Unnamed_25
Caption: Supplementary Data 25
Genes (30): PMCH FRMD4A ZAP70 TBX21 CXCR1 GPC4 NPAS1 CLIC2 RAD1 MXD1 CDC5L PAQR5 MICAL3 RNASE6 H1-6 CDK6 FPR1 RPS3A ANGPT4 FANCC TCF7 PTGER2 ICA1 ARHGAP22 CLC MRPL35 RPL30 GRAP2 RALGPS2 PSMC4

Column: 41467_2020_14367_MOESM27_ESM.txt--Unnamed_26
Caption: Supplementary Data 25
Genes (30): CD40 TNIP3 H2AC1 CREB5 RPS4X HTR2B PLCH2 CDK7 DHRS11 SLC12A1 IL18R1 SLC15A3 CCR10 CMA1 STAP1 DPP4 ZAP70 BANK1 MRPL36 SKAP1 RPL31 FANCD2 APOL6 MXD1 DEFA4 RGS1 PSMC5 CCL13 CDK10 RAD17

Column: 41467_2020_14367_MOESM27_ESM.txt--Unnamed_27
Caption: Supplementary Data 25
Genes (29): NKG7 ETS1 CEMP1 SLC12A1 H2AC4 CD68 SIRPG IGSF6 ZAP70 FANCI TNFRSF4 CCL14 VNN2 NOD2 FPR3 CDK11A RPS4Y1 RAD9A RPL32 PLA1A LTA PIK3IP1 CXCR5 DAPK2 CLC MRPL37 CDK8 CD27 PSMC6

Column: 41467_2020_14367_MOESM27_ESM.txt--Unnamed_28
Caption: Supplementary Data 25
Genes (28): CDKN1A MAN1A1 GSTT1 RGS1 FANCL CD68 CXCL13 CXCR5 TNFRSF4 ABCB4 CTSG GNLY RPS5 ZAP70 ZNF324 ITK H2AC6 CXCL3 AQP9 RPL34 PSMD1 DPP4 MRPL38 RB1 CMA1 CDK12 CCL20 ZNF135

Column: 41467_2020_14367_MOESM27_ESM.txt--Unnamed_29
Caption: Supplementary Data 25
Genes (29): H2AC7 CCL22 FANCM RBBP8 C1orf54 NKG7 PSMD10 CELF1 ICOS CXCL5 CDKN1B RPL35A HPGDS DGKA IL2RA BANK1 LY9 CST7 IL5RA MRPL39 CEACAM8 CTSG RPS6 TNIP3 MNDA SIT1 ITK CCL18 MS4A6A

Column: 41467_2020_14367_MOESM27_ESM.txt--Unnamed_30
Caption: Supplementary Data 25
Genes (30): HPGDS LAMP3 RNASE2 PDCD1 CELF2 CXCL3 H2AC8 RASSF4 BFSP1 RPL36 SLC15A3 FPR2 LY86 CKS1B NCOR2 PSMD11 MRPL4 DPP4 RPS7 NME8 TP53 BANK1 CTSW CD27 KLRC3 CCL18 ASGR1 FEN1 MAST1 DGKA

Column: 41467_2020_14367_MOESM27_ESM.txt--Unnamed_31
Caption: Supplementary Data 25
Genes (28): CLEC4A KLRB1 CELF3 NFE2 DGKA RPL36A IFNG GZMB DPP4 DDX11 ASGR2 ST3GAL6 SIRPG H2AC11 PSMD12 GEN1 CSF1 ACAP1 GGT5 CST7 IFNA10 NCF2 MRPL40 PAX7 CLIC2 RGS13 RPS8 BCL7A

Column: 41467_2020_14367_MOESM27_ESM.txt--Unnamed_32
Caption: Supplementary Data 25
Genes (29): CSF2 LIG4 MRPL41 GZMB SELL PLEKHG3 DPP4 GNLY ADAMDEC1 LY9 RAB27B DIRAS3 FES CCL13 CELF4 ST3GAL6 RPL37 KLRC3 CTLA4 H2AC12 SIRPG HAL RPS9 LAT GPR18 PSMD13 AIF1 CXCL11 DUSP2

Column: 41467_2020_14367_MOESM27_ESM.txt--Unnamed_33
Caption: Supplementary Data 25
Genes (27): CCL17 RPL37A IL4 CELF5 TEP1 BEND5 VNN2 ICOS GFI1 SIRPG ZAP70 IL18R1 CXCL10 CTLA4 E2F4 MRPL42 RPSA ADAMDEC1 HHEX NR4A3 CSF2 CSF3R H2AC13 NCR3 MMP9 PSMD14 MDC1

Column: 41467_2020_14367_MOESM27_ESM.txt--Unnamed_34
Caption: Supplementary Data 25
Genes (26): KLRC4 H2AC14 GADD45A CD247 IL18R1 CELF6 CLC MGMT SIRPG WNT5B MRPL43 LTB CCL18 CD27 FPR3 ICOS TRAF4 FPR1 PSMD2 CXCL13 MAGEA11 C3AR1 HCK RAB27B RPL38 IL4R

Column: 41467_2020_14367_MOESM27_ESM.txt--Unnamed_35
Caption: Supplementary Data 25
Genes (24): FCER2 PSMD3 PTGIR CD68 FLT3LG CTLA4 KNTC1 TLR8 PLA1A FRK RPL39 H2AC15 CD28 IL3 CFAP20 ST8SIA1 CD69 RRP12 CREB5 CD8A MRPL44 IL5 MLH1 GNLY

Column: 41467_2020_14367_MOESM27_ESM.txt--Unnamed_36
Caption: Supplementary Data 25
Genes (26): MKI67 HPSE RGS13 GPR171 PSMD4 PASK CD8B EBI3 MRPL45 LTB VNN1 MLH3 PTGIR RPL3L CHERP KLRC4 PPFIBP1 IL18R1 ADRB2 CD22 IL2RA SERGEF IL3 H2AC16 GPR65 ICOS

Column: 41467_2020_14367_MOESM27_ESM.txt--Unnamed_37
Caption: Supplementary Data 25
Genes (27): PADI4 FBXL8 FCGR2B INKA2 CD28 FAM174B CHST15 SOCS1 LAMP3 MRE11 HOXA1 KLRG1 CLEC4A ALOX5 CIRBP KLRB1 LEF1 PSMD5 MRPL46 H2AC17 RPL4 CFP TCF7 LTA IL9 PNOC PCNA

Column: 41467_2020_14367_MOESM27_ESM.txt--Unnamed_38
Caption: Supplementary Data 25
Genes (26): RUBCNL ST6GALNAC4 VILL GRAP2 GYPE RAD9A TNFRSF11A CDA MRPL47 RPL41 CLASRP FASLG HLA-DQA1 MSH2 NCR3 EFNA5 CD27 CD3D CXCL9 ATP8B4 FFAR2 PSMD6 LTA H2BC1 PRF1 AQP9

Column: 41467_2020_14367_MOESM27_ESM.txt--Unnamed_39
Caption: Supplementary Data 25
Genes (24): IRAG2 H2BC3 RUBCNL MSH3 SLAMF8 TXK CCL19 RPL5 RB1 LST1 GFI1 LIME1 CLK1 CD69 GNLY CXCL11 ZBTB10 PRF1 PSMD7 CD27 MRPL48 BTNL8 TOP6BL LCK

Column: 41467_2020_14367_MOESM27_ESM.txt--Unnamed_40
Caption: Supplementary Data 25
Genes (21): CLK2 CD27 SKP2 FCMR MSH6 EPN2 IL2RB AIF1 LAG3 MRPL49 CD3G CXCL10 PADI4 PSMD8 RPL6 UPK3A SPIB TNFAIP6 KIR3DL2 LY9 CD69

Column: 41467_2020_14367_MOESM27_ESM.txt--Unnamed_41
Caption: Supplementary Data 25
Genes (22): GPR25 PTGIR LTB H2BC5 CD69 PSMD9 MRPL50 GZMM ZAP70 CLK3 RPL7 TRPM6 MUS81 CMKLR2 CTSW AIM2 APOBEC3A LY9 PLEKHG3 CHST7 CSF3R TFDP1

Column: 41467_2020_14367_MOESM27_ESM.txt--Unnamed_42
Caption: Supplementary Data 25
Genes (18): PSME1 GFI1 IL2RA CD69 BARX2 CXCL13 RPL7A FFAR2 IL2RB ITK TFDP2 NBN LILRA3 SPIB MRPL51 CLEC4A CLK4 SMPDL3B

Column: 41467_2020_14367_MOESM27_ESM.txt--Unnamed_43
Caption: Supplementary Data 25
Genes (18): CLNS1A NHEJ1 GZMA LILRA3 SPAG4 LTB MRPL52 ETV3 BLK C5AR2 IL2RB PSME2 CLC NCOR2 LAG3 SOCS1 ADAMDEC1 RPL8

Column: 41467_2020_14367_MOESM27_ESM.txt--Unnamed_44
Caption: Supplementary Data 25
Genes (19): RPL9 FRMD8 TLR7 TLR8 TLR2 MRPL53 LTB PNOC FLT3LG GZMA CCL13 LIME1 RGS13 BRSK2 PALB2 GZMM PSME3 CPSF6 FCMR

Column: 41467_2020_14367_MOESM27_ESM.txt--Unnamed_45
Caption: Supplementary Data 25
Genes (18): DENND5B GALR1 MEFV PLEKHG3 RPLP0 H2BC9 GZMB BCL2A1 CRNKL1 PSME4 MRPL54 CA8 FLT3LG ZFP36L2 PARP1 CD180 SLC2A6 CCL17

Column: 41467_2020_14367_MOESM27_ESM.txt--Unnamed_46
Caption: Supplementary Data 25
Genes (20): ITK NKG7 MRPL55 BST1 BLK PRF1 KLRK1 CCL18 RPLP1 ADAM28 TLR8 PSMF1 CD247 CASP5 CD96 CSN3 PDK1 IL2RA C3AR1 PMS1

Column: 41467_2020_14367_MOESM27_ESM.txt--Unnamed_47
Caption: Supplementary Data 25
Genes (20): GPR25 EBI3 PGGHG GNG7 H2BC11 NCOR2 CCL19 RPLP2 TREML2 CTNNBL1 LACTB CD96 PMS2 CHST15 GZMM CMKLR2 CD160 TLR7 PNOC CR2

Column: 41467_2020_14367_MOESM27_ESM.txt--Unnamed_48
Caption: Supplementary Data 25
Genes (20): APOBEC3G H2BC12 PDE6C MRPL9 SLAMF1 HLA-DOB LAT TLR8 EPB41 GZMM TNFAIP6 CD160 CD8A CDA GZMH CWC15 ITK POLB FCMR CD180

Column: 41467_2020_14367_MOESM27_ESM.txt--Unnamed_49
Caption: Supplementary Data 25
Genes (18): LEF1 TNFRSF13B TCL1A MRPS10 NCOR2 CWC22 POLE GZMH CCND2 H2BC13 LILRA2 SIGLEC1 ZNF442 DENND5B CTSW LST1 SLC7A10 DEPDC5

Column: 41467_2020_14367_MOESM27_ESM.txt--Unnamed_50
Caption: Supplementary Data 25
Genes (18): AIF1 TNFAIP6 PCDHA5 AZU1 CYP27A1 GZMH H2BC14 ST8SIA1 FCMR CWC25 CD8B PRF1 NMBR MRPS11 ADAM28 POLE3 ADGRG3 CD3D

Column: 41467_2020_14367_MOESM27_ESM.txt--Unnamed_51
Caption: Supplementary Data 25
Genes (17): CSF2 KLRK1 APOBEC3A H2BC15 LY86 MAK MRPS12 GZMK CD247 CWC27 MAP3K13 CFP POLL CTSW CD96 LCK FCER2

Column: 41467_2020_14367_MOESM27_ESM.txt--Unnamed_52
Caption: Supplementary Data 25
Genes (16): ZNF286A PGGHG H2BC17 PADI4 STEEP1 GZMA CR2 CD3G POLM SLC2A6 MRPS14 GZMM STEAP4 KLRK1 KIR2DL1 LAG3

Column: 41467_2020_14367_MOESM27_ESM.txt--Unnamed_53
Caption: Supplementary Data 25
Genes (13): RASA3 H3C1 LAT MRPS15 GPR171 FCMR CD247 EBI3 KIR2DL1 POLN TLR2 DDX1 NTN3

Column: 41467_2020_14367_MOESM27_ESM.txt--Unnamed_54
Caption: Supplementary Data 25
Genes (13): CD96 CLEC2D MRPS16 H3C2 CD247 CRTAM CDHR1 ZBTB32 POLQ DDX17 MEFV FCRL2 PVRIG

Column: 41467_2020_14367_MOESM27_ESM.txt--Unnamed_55
Caption: Supplementary Data 25
Genes (13): LCK NIPSNAP3B C5AR1 MBL2 H3C3 CDK6 CD3D PRKDC DDX18 CD300A MRPS17 GZMM PVRIG

Column: 41467_2020_14367_MOESM27_ESM.txt--Unnamed_56
Caption: Supplementary Data 25
Genes (14): DDX19A RIPOR2 RAD50 BRAF TTC38 LCK ST8SIA1 CD3D KIR2DL4 GZMA MRPS18A H3C4 ADGRG3 PTPRG

Column: 41467_2020_14367_MOESM27_ESM.txt--Unnamed_57
Caption: Supplementary Data 25
Genes (12): H3C6 MAK RAD51 GZMB MRPS18B GPR171 SKAP1 LCK DDX19B HLA-DOB GZMK CD3G

Column: 41467_2020_14367_MOESM27_ESM.txt--Unnamed_58
Caption: Supplementary Data 25
Genes (12): PSG2 H3C7 DDX20 MRPS18C PVRIG CD96 SPOCK2 RAD52 LILRA2 FCRL2 CD247 CD3G

Column: 41467_2020_14367_MOESM27_ESM.txt--Unnamed_59
Caption: Supplementary Data 25
Genes (10): MRPS2 MEP1A RBBP8 GPR171 GNG7 H3C8 LCK AIF1 GZMM DDX21

Column: 41467_2020_14367_MOESM27_ESM.txt--Unnamed_60
Caption: Supplementary Data 25
Genes (10): NMBR MRPS21 REV1 H3C10 DDX23 CFP RPL10L LILRA4 GZMH CD19

Column: 41467_2020_14367_MOESM27_ESM.txt--Unnamed_61
Caption: Supplementary Data 25
Genes (7): INTS6L MRPS22 GZMK HLA-DOB H3C11 REV3L CD3D

Column: 41467_2020_14367_MOESM27_ESM.txt--Unnamed_62
Caption: Supplementary Data 25
Genes (8): CD3D KLRK1 CD19 DDX27 CD3E H3C12 MRPS23 RNMT

Column: 41467_2020_14367_MOESM27_ESM.txt--Unnamed_63
Caption: Supplementary Data 25
Genes (6): MRPS24 CD247 H4C1 CD3E DDX39A TYR

Column: 41467_2020_14367_MOESM27_ESM.txt--Unnamed_64
Caption: Supplementary Data 25
Genes (6): MRPS25 H4C2 CD3G DDX39B SHPRH GPR171

Column: 41467_2020_14367_MOESM27_ESM.txt--Unnamed_65
Caption: Supplementary Data 25
Genes (5): H4C3 PVRIG MRPS26 DDX3X SLX1A

Column: 41467_2020_14367_MOESM27_ESM.txt--Unnamed_66
Caption: Supplementary Data 25
Genes (5): H4C4 DDX3Y TDG CD3D MRPS27

Column: 41467_2020_14367_MOESM27_ESM.txt--Unnamed_67
Caption: Supplementary Data 25
Genes (5): TDP1 MRPS28 CD3E H4C5 DDX41

Column: 41467_2020_14367_MOESM27_ESM.txt--Unnamed_68
Caption: Supplementary Data 25
Genes (5): DDX42 DAP3 H4C6 TOP3A CD3G

Column: 41467_2020_14367_MOESM17_ESM.txt--Gene
Caption: Supplementary Data 15
Genes (15): TLE4 DUSP22 SRSF6 HNRNPU ESRRG JAG1 PTPRC TCF4 PCDH9 MEF2C HNRNPA3 NTRK2 NCKAP1 CALM1 FST
